Gene lists read by software from the paper's tables and supplementary files (Rummagene). Names were converted to human gene symbols, whatever the organism studied; row order is not kept.

Genes (19): KRT10, KRT23, KRT5, KRT27, KRT15, KRT26, KRT20, KRT14, KRT19, KRT17, KRT18, KRT16, KRT1, KRT7, KRT3, KRT9, KRT25, KRT24, KRT4
Column: mmc2.xlsx-抗体のみを抜粋したもの_成田-Unnamed_0
Caption: Multimedia component 2

Paper: PMC10201891
